Source: Rummagene, which extracts columns of genes from supplementary tables. Genes are given as human symbols even where the study used another organism, and not in the table's order.

Genes (10): OR2T7 NUDT11 HLA-B FCGBP HLA-DRB1 RBM48 TCEAL6 NKRF CDCP2 NDC1
Column: 41525_2026_587_MOESM1_ESM.pdf-0-Gene

Paper: PMC13594237
